Source: Rummagene, which extracts columns of genes from supplementary tables. Genes are given as human symbols even where the study used another organism, and not in the table's order.

Genes (13): KCNQ1, DEPDC5, RYR2, SCN2A, HCN2, SCN5A, SCN1A, NOS1AP, SCN8A, CSTB, HCN4, KCNH2, PRRT2
Column: neurolint-14-00048.nxml--Gene
Caption: to their effects on cardiac, respiratory, and nervous system can potentially cause SUDEP. The **Table 1**  Genetic association with SUDEPSCN1ASCN2ASCN8APRRT2DEPDC5CSTBTSC1, TSC2HCN2KCNQ1KCNH2SCN5ANOS1APRYR2HCN4

Paper: PMC9326725
